Gene lists read by software from the paper's tables and supplementary files (Rummagene). Names were converted to human gene symbols, whatever the organism studied; row order is not kept.

Genes (50): SUPT20H ASB2 FOXN3 AKAP19 PAOX ZHX2 MLLT10 TOB1 ADAMTS3 SLIT1 ISM1 RHEB SLC2A9 TCEA3 TRPM6 PLOD2 PIK3CD LRRC27 LRP11 GABBR1 LTB LARP7 PTCH1 TRPM7 RERE PIK3CG NR2C2 RHBDL1 POGLUT1 PDCD2 SIM1 HTR1B GOLGA5 WWTR1 CALHM2 TACR1 HBP1 CNOT6L ELOB FZD2 DDX41 PSMB6 HMGCLL1 NUFIP2 GAREM1 MYPOP TRAF5 GRIK3 RIOK3 UBE2U
Column: 13148_2018_457_MOESM10_ESM.xlsx-Add_file_10-Unnamed_1
Caption: Gene ontologies corresponding to cell adhesion were found in 5/15 twin pairs (Additional file **10**)  Gene ontology (biological process) common to multiple twin pairs. (XLSX 21 kb)

Genes (57): STK38L RRP12 WDR20 THADA GALK1 BAIAP3 ADAMTS17 DTYMK AP2B1 SLC38A7 FGFR3 RAMP1 IL6R DCHS1 MOBP CUX2 HCAR2 N4BP1 MED15 PAN2 ATAD2 RFTN1 VWA5B1 CYB561 HPCAL4 SIPA1L2 AGPAT1 FBXL4 ANKRD30A PRDM16 MUC6 WASHC3 FTO GNAS UBTF MCCC1 AFG3L2 CCDC149 TUBA3C NEU1 PTPN7 IER2 RCOR3 KCNMA1 MGME1 ARPC2 RAP1B EVA1A RELA ZNF880 BICD2 PASK FARP1 RPTOR NRBP1 ADAP1 THBS4
Column: 13148_2018_457_MOESM10_ESM.xlsx-Add_file_10-Unnamed_4
Caption: Gene ontologies corresponding to cell adhesion were found in 5/15 twin pairs (Additional file **10**)  Gene ontology (biological process) common to multiple twin pairs. (XLSX 21 kb)

Genes (62): ERGIC1 TWIST1 NKX6-2 GOLGA7B ANKRD53 PIGQ ZSWIM8 BICD2 DUSP15 C1orf210 SGK1 ABCG1 ZPBP GLI3 C20orf96 KCNMB3 TOP1 NLE1 MED27 RASSF1 HBM FRMD1 TUBGCP2 HOXA5 CCZ1B LYRM2 MSH2 ANK1 SART1 AKT1 SELENOO AGPAT1 FNDC5 PPEF2 XPNPEP1 PTPRN2 VWA3B SMPDL3B AKAP12 PRICKLE1 KBTBD7 BCL2L11 NSMCE4A NEXN RTCA TRMT1 PELP1 ZSCAN26 PPM1G CEP70 TMEM179 ODAD1 BRD2 TAPBP CNN3 ERBB3 ZFPM1 ATP11A FBLN2 GDF15 ACVR1 BTNL2
Column: 13148_2018_457_MOESM10_ESM.xlsx-Add_file_10-Unnamed_7
Caption: Gene ontologies corresponding to cell adhesion were found in 5/15 twin pairs (Additional file **10**)  Gene ontology (biological process) common to multiple twin pairs. (XLSX 21 kb)

Genes (62): JAKMIP3 EMID1 RPTOR BST1 CAVIN3 WWTR1 AK2 LIMK2 ZMAT4 FNTB DRC11 TNS1 SOX10 LMTK3 CACNA2D3 GRB10 CD38 EIF2AK2 COL19A1 CCKBR ME3 ZNF433 MECOM SPIDR TNIP3 BCL2L15 AGRN KIF5B DSCAML1 WWP1 PIK3CG METTL22 QTGAL CD3G NFIA MAD1L1 CABYR ZNF610 PTGR1 STMN1 APOA5 JAKMIP1 CANT1 CLDN1 DNAJB13 NLGN1 DTX1 SUN1 SNCAIP CCNA1 EFHB XKR6 RXRB TTLL7 KIRREL3 TRIML1 NECAB2 KLHL35 PLAAT5 SNX1 PITPNC1 ECHDC3
Column: 13148_2018_457_MOESM10_ESM.xlsx-Add_file_10-Unnamed_10
Caption: Gene ontologies corresponding to cell adhesion were found in 5/15 twin pairs (Additional file **10**)  Gene ontology (biological process) common to multiple twin pairs. (XLSX 21 kb)

Genes (24): NR2C2 DPP4 SLC9D1 SSC5D CCND2 HDAC4 PRDM13 ZNF257 VPS4A ZFP42 S100A8 EXOC7 ZNF215 COL5A1 MED27 CUX1 VAX1 TBL2 NCK2 TFIP11 HSPBAP1 FAM13C RPTOR EBF2
Column: 13148_2018_457_MOESM10_ESM.xlsx-Add_file_10-Unnamed_13
Caption: Gene ontologies corresponding to cell adhesion were found in 5/15 twin pairs (Additional file **10**)  Gene ontology (biological process) common to multiple twin pairs. (XLSX 21 kb)

Genes (5): PIK3CG ZFYVE21 JPH1 SYTL3 LRP11
Column: 13148_2018_457_MOESM10_ESM.xlsx-Add_file_10-Unnamed_16
Caption: Gene ontologies corresponding to cell adhesion were found in 5/15 twin pairs (Additional file **10**)  Gene ontology (biological process) common to multiple twin pairs. (XLSX 21 kb)

Paper: PMC5824607
